Paper: PMC5973959
Source: Rummagene, which extracts columns of genes from supplementary tables. Genes are given as human symbols even where the study used another organism, and not in the table's order.

Column: 439_2018_1880_MOESM1_ESM.docx-1-Known_deafness_genes
Caption: Supplementary material 1 (DOCX 3548 kb)
Genes (10): CD164, CIB2, COCH, COL11A1, GIPC3, MYO6, OSBPL2, PNPT1, S1PR2, SMPX

Column: 439_2018_1880_MOESM1_ESM.docx-3-Gene; 439_2018_1880_MOESM1_ESM.docx-4-Gene
Caption: Supplementary material 1 (DOCX 3548 kb)
Genes (5): ADRA2A, CAND2, GRM3, INTS1, TTYH3
